Paper: PMC11649904
Gene lists read by software from the paper's tables and supplementary files (Rummagene). Names were converted to human gene symbols, whatever the organism studied; row order is not kept.

Column: 43856_2024_637_MOESM6_ESM.xlsx-Feature_importance_inct_DSPN-Name
Genes (20): CCL13 CCL19 CCL20 CD5 CDC42 CDCP1 CST5 CX3CL1 CXCL1 CXCL10 CXCL5 CXCL9 IL6 ITSN1 SLAMF1 SP3 STAMBP TGFB1 TNFRSF9 TNFSF12
